Source: Rummagene, which extracts columns of genes from supplementary tables. Genes are given as human symbols even where the study used another organism, and not in the table's order.

Genes (25): ABCC1, ADAM9, ANXA1, CEACAM6, CLDN10, CLDN4, GSTP1, HOXB7, IQGAP1, ITGA6, KRT7, MMP14, MMP7, MUC1, S100A11, S100A6, S100P, SFN, SPINT2, SPP1, TACSTD2, TFF1, TM4SF1, TMSB4X, TUBB3
Column: pone.0089337.s003.doc-0-Symbol
Caption: molecules (ALB, AKR1C4 and TTR). The primer sequences of these genes are summarized in **Table S3**  Primer sequences data. (DOC)  Click here for additional data file

Genes (24): A1BG, ABCA3, ABCB1, ABCC2, ACY1, ADH1B, ADH1C, AFP, AKR1C4, ALB, ALDH1A1, AMBP, APOF, ARID3A, C1S, CD14, COL7A1, CTNNB1, DPYD, EBAG9, EGR1, ESR1, FGA, VCAN
Column: pone.0089337.s003.doc-1-Symbol
Caption: molecules (ALB, AKR1C4 and TTR). The primer sequences of these genes are summarized in **Table S3**  Primer sequences data. (DOC)  Click here for additional data file

Genes (22): B2M, FGFR2, FGG, GAPDH, GC, GNG7, GNMT, GPC3, HPD, HPX, IGF1, INSIG1, KNG1, METAP2, NR5A2, POU1F1, PTGS2, RGS5, SCGN, SERPINA6, SERPINC1, TTR
Column: pone.0089337.s003.doc-2-Symbol
Caption: molecules (ALB, AKR1C4 and TTR). The primer sequences of these genes are summarized in **Table S3**  Primer sequences data. (DOC)  Click here for additional data file

Genes (30): ADAM9, AFP, ALB, ALDH1A1, AMBP, ANXA1, CEACAM6, CLDN10, CLDN4, CTNNB1, FGA, FGG, GPC3, GSTP1, HOXB7, IQGAP1, KRT7, MMP7, MUC1, S100A11, S100A6, S100P, SERPINC1, SFN, SPINT2, SPP1, TFF1, TM4SF1, TMSB4X, TTR
Column: pone.0089337.pdf-0-Symbol

Paper: PMC3938437
